Gene lists read by software from the paper's tables and supplementary files (Rummagene). Names were converted to human gene symbols, whatever the organism studied; row order is not kept.

Genes (58): ADD1 ARF3 BRSK1 BTNL8 CAPRIN1 CDK11B CENATAC CLN3 CRIP1 CRYBG3 DACT1 DSCAML1 EEF1A1 ETFB GGH GRM2 H2BC13 H3C1 HNRNPA1 HNRNPA2B1 HNRNPAB HNRNPD HSPA1B HSPA8 KRT18 LARP4B LINGO2 LRRCC1 MAP4 MRPL46 NUMB PABPN1 PCDH8 PCF11 PIH1D1 PNN PTGFRN RBFOX2 RNF213 RPL36A S100A3 SCN8A SLC25A13 SMCHD1 SNX3 SRXN1 SUCLA2 SUPT5H TAF15 TFG TFIP11 TRIM5 U2AF1 UTRN WDR88 XRN2 ZSWIM8 ZW10
Column: elife-110111-supp1.xlsx-Methyl-Unnamed_1

Genes (35): ADD1 ARF1 BRSK2 CAPRIN1 CDK11B CENATAC DSCAML1 EEF1A1 ETFB GGH GRM2 H2BC14 H3-4 HNRNPA1 HNRNPA2B1 HNRNPAB HNRNPD HSPA1A HSPA8 KRT18 LARP4B MAP4 MRPL46 NUMB PCF11 PIH1D1 PNN RBFOX2 RNF213 RPL36A SCN8A TAF15 TFG TRIM5 ZSWIM8
Column: elife-110111-supp1.xlsx-Methyl-Unnamed_2

Genes (57): ABTB3 ADD1 ALYREF ANKRD11 ARMCX2 BFSP1 CAPRIN1 CENATAC CLN3 CSTF2 EEF1A1 EIF4G1 EIPR1 EP300 FUS G3BP1 GRHL3 H3C1 HNRNPA0 HNRNPA1 HNRNPD HNRNPU HNRNPUL1 HNRNPUL2 ILF3 IMPG2 INTS4 IPO4 KIFC1 KRT18 LZTFL1 MCM10 MRPL46 NPM1 PABPC1 PABPC4 PNN PRR33 RAB18 RBM3 RPS10 SAFB2 SF3B2 SFPQ SNRPB SNRPE SUPT5H TAF15 TFG TFIP11 TMEM191C TNK1 TRA2B TRIM33 TUBA3D WDR88 ZSWIM8
Column: elife-110111-supp1.xlsx-Dimethyl-Unnamed_1

Genes (38): ABTB3 ADD1 ALYREF CAPRIN1 CENATAC CSTF2 EEF1A1 EIF4G1 EIPR1 EP300 FUS G3BP1 H3-4 HNRNPA1 HNRNPD HNRNPU HNRNPUL1 IPO4 KIFC1 KRT18 MCM10 MRPL46 NPM1 PABPC1 PABPC4 PNN PRR33 RAB18 RPS10 SF3B2 TAF15 TFG TMEM191C TNK1 TRA2B TRIM33 TUBA3C ZSWIM8
Column: elife-110111-supp1.xlsx-Dimethyl-Unnamed_2

Genes (6): ADD1 FUS H3-3B NPM1 PNN TUBA3E
Column: elife-110111-supp1.xlsx-Dimethyl-Unnamed_3

Genes (56): AKAP9 APOD AZGP1 BRSK1 CAGE1 CALM3 CAMK2A CASP5 CCNB3 CENATAC COPA DNAJA4 DSCAML1 EEF1A1 FHAD1 GNPNAT1 GRM2 GUCY1A1 HSPA1B HSPA5 HSPA8 IMPG2 INTS4 IQGAP3 LARS1 MTCL2 MYCBP2 NEB NEFH NWD2 PABPC1 PCBP1 PCDH8 PDS5B PIGN PKD2 PRKN PRPF8 RAB18 RABGAP1L REC8 RHPN2 ROCK2 SLC25A5 SLC25A6 SNX9 SORCS2 SUPT5H TAB1 TOP1 TRIM5 WDR88 ZBBX ZSWIM4 ZSWIM8 ZW10
Column: elife-110111-supp1.xlsx-Trimethyl-Unnamed_1

Genes (36): AKAP9 APOD AZGP1 BRSK2 CAGE1 CALM2 CAMK2A CASP5 CENATAC COPA DNAJA4 DSCAML1 EEF1A1 FHAD1 GRM2 HSPA1A HSPA5 HSPA8 IQGAP3 LARS1 MTCL2 MYCBP2 NEB PABPC1 PDS5B PRPF8 RAB18 RABGAP1L REC8 ROCK2 SLC25A4 SORCS2 TOP1 TRIM5 ZBBX ZSWIM8
Column: elife-110111-supp1.xlsx-Trimethyl-Unnamed_2

Genes (137): ABTB3 ADD1 AKAP9 ALYREF ANKRD11 APOD ARF3 ARMCX2 AZGP1 BFSP1 BRSK1 BTNL8 CAGE1 CALM3 CAMK2A CAPRIN1 CASP5 CCNB3 CDK11B CENATAC CLN3 COPA CRIP1 CRYBG3 CSTF2 DACT1 DNAJA4 DSCAML1 EEF1A1 EIF4G1 EIPR1 EP300 ETFB FHAD1 FUS G3BP1 GGH GNPNAT1 GRHL3 GRM2 GUCY1A1 H2BC13 H3C1 HNRNPA0 HNRNPA1 HNRNPA2B1 HNRNPAB HNRNPD HNRNPU HNRNPUL1 HNRNPUL2 HSPA1B HSPA5 HSPA8 ILF3 IMPG2 INTS4 IPO4 IQGAP3 KIFC1 KRT18 LARP4B LARS1 LINGO2 LRRCC1 LZTFL1 MAP4 MCM10 MRPL46 MTCL2 MYCBP2 NEB NEFH NPM1 NUMB NWD2 PABPC1 PABPC4 PABPN1 PCBP1 PCDH8 PCF11 PDS5B PIGN PIH1D1 PKD2 PNN PRKN PRPF8 PRR33 PTGFRN RAB18 RABGAP1L RBFOX2 RBM3 REC8 RHPN2 RNF213 ROCK2 RPL36A RPS10 S100A3 SAFB2 SCN8A SF3B2 SFPQ SLC25A13 SLC25A5 SLC25A6 SMCHD1 SNRPB SNRPE SNX3 SNX9 SORCS2 SRXN1 SUCLA2 SUPT5H TAB1 TAF15 TFG TFIP11 TMEM191C TNK1 TOP1 TRA2B TRIM33 TRIM5 TUBA3D U2AF1 UTRN WDR88 XRN2 ZBBX ZSWIM4 ZSWIM8 ZW10
Column: elife-110111-supp1.xlsx-All_methyl_marks-Gene_name_1

Genes (85): ABTB3 ADD1 AKAP9 ALYREF APOD ARF1 AZGP1 BRSK2 CAGE1 CALM2 CAMK2A CAPRIN1 CASP5 CDK11B CENATAC COPA CSTF2 DNAJA4 DSCAML1 EEF1A1 EIF4G1 EIPR1 EP300 ETFB FHAD1 FUS G3BP1 GGH GRM2 H2BC14 H3-4 HNRNPA1 HNRNPA2B1 HNRNPAB HNRNPD HNRNPU HNRNPUL1 HSPA1A HSPA5 HSPA8 IPO4 IQGAP3 KIFC1 KRT18 LARP4B LARS1 MAP4 MCM10 MRPL46 MTCL2 MYCBP2 NEB NPM1 NUMB PABPC1 PABPC4 PCF11 PDS5B PIH1D1 PNN PRPF8 PRR33 RAB18 RABGAP1L RBFOX2 REC8 RNF213 ROCK2 RPL36A RPS10 SCN8A SF3B2 SLC25A4 SORCS2 TAF15 TFG TMEM191C TNK1 TOP1 TRA2B TRIM33 TRIM5 TUBA3C ZBBX ZSWIM8
Column: elife-110111-supp1.xlsx-All_methyl_marks-Gene_name_2

Genes (10): ADD1 CALM1 FUS H2BC15 H3-3B NEB NPM1 PNN SLC25A4 TUBA3E
Column: elife-110111-supp1.xlsx-All_methyl_marks-Gene_name_3

Genes (504): AAGAB AAK1 AATF ACBD5 ACSL1 ACTL8 ACTR5 ACYP2 ADAM15 AGAP3 AJUBA ALDH1A3 ALDH6A1 ALKBH7 ANAPC4 ANAPC5 ANKMY2 ANKRD13A ANKRD54 AP5B1 APAF1 ARFGAP3 ARHGAP17 ARHGAP18 ARHGAP21 ARHGEF10 ARID2 ARL2BP ARMC8 ARNT ARPIN-AP3S2 ARPP19 ASCC2 ASPSCR1 ATAD2 ATF1 ATF7 ATG12 ATG4C ATG5 ATM ATP5MJ ATR BAIAP2 BCAR1 BECN1 BLOC1S4 BLOC1S5 BOD1L1 BORCS5 BPHL BUD23 C19orf25 CACUL1 CAMSAP2 CASKIN2 CASP8 CASP9 CASTOR2 CBX1 CC2D1A CCDC137 CCDC14 CCDC90B CCNA2 CCNH CDC20 CDC45 CDK12 CEP112 CEP97 CHERP CINP CIP2A CKS1B CLASP2 CNOT6L COBL COG1 COG7 COMMD10 COQ3 COQ8B CPSF4 CREG1 CRTC3 CSNK1E CTDP1 CTNNA2 CWC15 CWC27 CWF19L1 CYFIP2 DAXX DDI2 DDX46 DDX59 DERPC DESI1 DHDDS DHRS11 DHX32 DIAPH3 DLG5 DNAAF4 DNAJB12 DNAJC15 DNAJC6 DNTTIP1 DPH1 DPP8 DUS1L DYNLT1 ECD ECE1 ECT2 EEF1D EHMT1 EID3 EIF1B EIF2AK4 EIF2B4 EIF3E EIF4EBP2 EIF4ENIF1 EIF4G3 ELAVL2 ENOSF1 ENSA EPB41L2 EPPK1 ERCC2 ERCC4 ERI1 EVPL FAH FAM114A2 FAM184A FBXL18 FBXO2 FBXW11 FCHO2 FDFT1 FGGY FIBP FKBP14 FOCAD FOXK1 FRYL GAA GALK2 GALNS GATD1 GET4 GGPS1 GID8 GIGYF2 GLA GLMP GMNN GOLGA1 GORAB GOSR1 GPATCH8 GPN1 GPNMB GSE1 GSKIP GSTZ1 GTF2E1 GTF2H1 GTF2H2C GUSB HAUS3 HDAC4 HDAC6 HDIP1 HEATR5A HEATR5B HECTD3 HELLS HIKESHI HLCS HMG20B HMGN3 HMGN5 HMOX1 HPF1 HPS6 HSPA1L HSPA2 HSPB8 ID1 IGF2BP2 IKBKB ILRUN IPO13 IPPK IREB2 ITPRID2 JTB JUND KATNAL2 KCTD3 KDM5C KEAP1 KHDC4 KIDINS220 KIF13A KIF15 KIF20A KLC4 KLHL13 KTI12 LACC1 LARP4 LGMN LIMD1 LIMS1 LLGL2 LLPH LRBA LRSAM1 LTO1 LUC7L2 LZTR1 MAD2L2 MAEA MAN2B1 MAP2K4 MAP7D1 MAPK3 MAPKAPK2 MARK2 MB21D2 MBNL3 MED1 MED15 MED23 MED8 MELK MEN1 MFF MGST2 MID1IP1 MIER1 MLLT1 MOCS2 MPLKIP MRPL54 MRPS18C MSH3 MSRB3 MSTO1 MTA1 MTA3 MTM1 MTMR2 MTO1 MTOR MVB12A MVK MYO10 MYSM1 NAGLU NAT1 NBEAL2 NCOA3 NECAP1 NECAP2 NEDD1 NEDD4 NEK6 NEK9 NF1 NFIB NFX1 NFYB NME7 NOP53 NOPCHAP1 NPEPL1 NSL1 NTHL1 NUMA1 NUP42 NUSAP1 OCRL PABIR2 PAIP1 PALS1 PAPOLA PARD3 PARP4 PAXBP1 PDE1A PDE3A PDE6D PDE8B PEX5 PHC3 PHF10 PHKG2 PIK3C2B PKM PLCG1 PLD3 PLEKHA5 PLEKHG3 PLK1 PMF1 PNKP POLE POLR1H POMP POU2F1 PPIL2 PPM1H PPP1R18 PPP2CB PPP2R5A PPP4R2 PPP4R3B PREPL PRKCA PRMT7 PRUNE1 PSMF1 PTER PTOV1 PTPRS PTRH1 PXDN QKI RABGEF1 RALGAPB RANGRF RBBP6 RBIS RBM27 RBM33 RBM39 RBM4B RBPMS RBPMS2 REL RFX1 RILP RIMS1 RING1 RIOK2 RMC1 RMND5A RMP64 RNF123 RNF181 RRAGB RSBN1 RSRC2 S100A1 SAC3D1 SAMD4B SCAF4 SCAF8 SCCPDH SCD SCYL2 SDSL SENP1 SEPTIN8 SERPINI1 SETD6 SFSWAP SH3BGRL SH3KBP1 SHCBP1 SIRT3 SLC25A29 SLC33A2 SLU7 SLX9 SMG9 SMYD3 SNCA SNRNP27 SNUPN SNX24 SNX8 SORBS2 SORBS3 SPAST SPC24 SPC25 SPDL1 SRFBP1 SRGAP2 SRP19 SRPK2 SRSF4 SSBP3 SSU72 STAM2 STARD7 STEEP1 STK3 STRN4 STX10 SULT1A1 SUPT7L SURF6 SYNJ2BP TAF2 TAOK1 TARBP1 TARBP2 TBC1D5 TCAF1 TCF3 TCP11L1 TFAP2C THADA TIMELESS TIMM22 TJP3 TMEM237 TMX3 TNPO2 TNRC6B TONSL TOPBP1 TOR1AIP1 TPMT TPRG1L TRAFD1 TRAPPC13 TRAPPC4 TRIM16 TRIM26 TRIM29 TRIM56 TRIML2 TRIO TRIP12 TRMT61A TRPM7 TRUB2 TSEN34 TTC39C TUBGCP3 TUT1 TUT7 TYSND1 UACA UBE2E1 UBE3A UBE4B UGP2 ULK3 UNC119B UNC13D UNK URI1 USP1 USP11 USP19 USP28 USP4 UTRN VASN VGLL4 VIRMA VPS11 VPS13C VPS16 VPS18 VPS53 VRK2 VWA5A WASHC3 WASHC4 WDR4 WIPF1 WIZ WRN XPO4 XRN1 YAP1 YEATS4 YTHDC2 ZBED1 ZC3H7A ZC3H7B ZCCHC3 ZCCHC8 ZFHX2 ZNF106 ZNF24 ZNF281 ZNF346 ZNF638 ZNF787 ZNF830 ZNG1F ZNHIT2
Column: elife-110111-supp2.xlsx-3-PresNI_AbsInfected-Gene_name

Genes (1023): AAGAB AAK1 AATF ABCF2 ABHD12 ABHD17B ACACA ACBD5 ACSL1 ACTB ACTC1 ACTL8 ACTR5 ACY1 ACYP2 ADA ADAM15 ADAM9 ADD1 AFG3L2 AGAP3 AGFG1 AGTRAP AJUBA AK4 AK6 AKR1A1 ALDH1A3 ALDH6A1 ALG1 ALG2 ALG3 ALKBH7 ALPP ANAPC4 ANAPC5 ANKMY2 ANKRD11 ANKRD13A ANKRD17 ANKRD54 ANXA4 AP1G1 AP3B1 AP5B1 APAF1 ARF4 ARF5 ARF6 ARFGAP3 ARHGAP17 ARHGAP18 ARHGAP21 ARHGEF10 ARHGEF12 ARHGEF28 ARID2 ARL2BP ARL3 ARMC8 ARNT ARPIN-AP3S2 ARPP19 ASCC2 ASPSCR1 ATAD1 ATAD2 ATF1 ATF7 ATG12 ATG4C ATG5 ATM ATP1A1 ATP2B4 ATP5MJ ATP5MK ATP6V1A ATP6V1H ATR ATXN10 AURKAIP1 AURKB B4GALT5 BAG1 BAG6 BAIAP2 BASP1 BAZ2A BCAR1 BECN1 BIRC6 BLOC1S4 BLOC1S5 BLTP2 BOD1L1 BORCS5 BPHL BPNT1 BRD10 BRSK1 BSG BTF3 BUD23 BZW1 C19orf25 C1QBP CACTIN CACUL1 CALM3 CALU CAMSAP1 CAMSAP2 CAPN1 CAPN14 CAPZA2 CARD14 CARF CASKIN2 CASP8 CASP9 CASTOR2 CAV1 CBR4 CBX1 CC2D1A CCDC12 CCDC137 CCDC14 CCDC77 CCDC90B CCDC97 CCN1 CCNA2 CCNH CD276 CD2AP CD44 CD55 CD81 CDC20 CDC45 CDK12 CDK17 CDK5 CENPV CEP112 CEP97 CEPT1 CERS2 CFAP20 CFDP1 CHAF1A CHD7 CHEK2 CHERP CHMP1A CHMP5 CIAPIN1 CINP CIP2A CISD2 CKAP2 CKS1B CLASP2 CMAS CNNM4 CNOT1 CNOT4 CNOT6L CNPY2 COA3 COA7 COBL COG1 COG7 COL12A1 COMMD10 COMMD4 COMMD6 COMMD9 COPG2 COQ3 COQ8B COX20 CPM CPNE8 CPSF4 CREG1 CRTC3 CSNK1E CSRP1 CTDP1 CTNNA2 CTNNAL1 CTNNB1 CWC15 CWC27 CWF19L1 CYB5B CYBA CYCS CYFIP2 DARS2 DAXX DCTD DDHD2 DDI2 DDRGK1 DDX24 DDX28 DDX46 DDX49 DDX59 DEGS1 DERPC DESI1 DFFB DHDDS DHRS11 DHRS7 DHX29 DHX32 DIAPH3 DLG5 DNAAF4 DNAJB12 DNAJC15 DNAJC19 DNAJC6 DNM2 DNTTIP1 DPH1 DPP8 DPYSL2 DRAM2 DSP DUS1L DUS3L DYNC1H1 DYNC1I2 DYNC2H1 DYNLT1 EBP ECD ECE1 ECHDC3 ECT2 EEF1D EFEMP1 EFR3A EHMT1 EID3 EIF1B EIF2AK4 EIF2B4 EIF2B5 EIF3E EIF3H EIF4EBP2 EIF4ENIF1 EIF4G3 ELAVL2 ELOC ELOVL5 EMC10 ENDOD1 ENOSF1 ENSA ENTPD8 EPB41L2 EPHA2 EPPK1 ERAL1 ERAP1 ERCC2 ERCC4 ERI1 EVPL EXOC4 EXOC6B F11R FAF1 FAH FAM114A2 FAM120A FAM184A FASTKD5 FBXL18 FBXO2 FBXW11 FCF1 FCHO2 FDFT1 FGF2 FGGY FHL2 FIBP FKBP14 FLVCR1 FNBP1L FNDC3A FNDC3B FOCAD FOXK1 FRYL G6PC3 GAA GAK GALK2 GALNS GATAD2B GATD1 GBF1 GCDH GDAP1 GEMIN2 GET4 GFM1 GGCX GGPS1 GID8 GIGYF2 GIPC1 GLA GLG1 GLMP GMNN GMPR2 GNA11 GNA13 GNAQ GOLGA1 GOLGA2 GOLT1B GORAB GOSR1 GPATCH8 GPC1 GPKOW GPN1 GPNMB GPRC5A GPX8 GRHPR GRN GRPEL1 GSE1 GSKIP GSTT2B GSTZ1 GTF2E1 GTF2H1 GTF2H2C GUSB HAUS3 HDAC1 HDAC4 HDAC6 HDGFL2 HDIP1 HDLBP HEATR3 HEATR5A HEATR5B HEBP1 HECTD3 HELLS HEXA HIKESHI HLCS HMG20B HMGN2 HMGN3 HMGN5 HMOX1 HNRNPH2 HPF1 HPS6 HSD17B8 HSPA13 HSPA14 HSPA1L HSPA2 HSPB8 HUWE1 ICAM1 ICMT ID1 IDE IDH3A IER3IP1 IFIT3 IGBP1 IGF2BP2 IKBKB IL1RAP ILRUN IMP3 IPO13 IPPK IQGAP3 IREB2 IRF2BPL ISCA1 ISG15 ISG20 ITGA2 ITGA3 ITGB6 ITPRID2 JTB JUNB JUND KATNAL2 KCMF1 KCTD3 KDM5C KEAP1 KHDC4 KIDINS220 KIF13A KIF15 KIF20A KLC4 KLHL13 KRTCAP2 KTI12 LACC1 LACTB LARP1 LARP4 LEMD3 LGMN LIFR LIG1 LIMA1 LIMD1 LIMS1 LLGL2 LLPH LPP LRBA LRRC1 LRRCC1 LRRFIP2 LRRK1 LRSAM1 LSM1 LTO1 LUC7L2 LYN LYPLAL1 LZTR1 M6PR MACROH2A2 MAD2L2 MAEA MAFF MAN2B1 MAP2K2 MAP2K4 MAP7D1 MAPK3 MAPKAPK2 MARCKSL1 MARK2 MASTL MB21D2 MBD3 MBNL3 MBOAT7 MCAT MCL1 MCM2 MCM6 MDN1 ME1 MED1 MED15 MED23 MED8 MELK MEN1 METTL15 MFF MGST2 MIA3 MICU1 MID1IP1 MIER1 MIS18A MIX23 MKLN1 MLEC MLF2 MLLT1 MOCS2 MOSPD2 MPLKIP MPRIP MRM1 MRPL27 MRPL41 MRPL47 MRPL54 MRPL57 MRPL9 MRPS12 MRPS14 MRPS18C MRS2 MSH3 MSRB3 MSTO1 MT-ATP6 MT-CYB MT-ND5 MT2A MTA1 MTA3 MTF2 MTG1 MTIF2 MTM1 MTMR2 MTO1 MTOR MUC13 MVB12A MVK MYO10 MYSM1 NAE1 NAGLU NAT1 NBEAL2 NCAPD2 NCBP2AS2 NCEH1 NCOA3 NDC1 NDUFAF4 NDUFB4 NEB NECAP1 NECAP2 NEDD1 NEDD4 NEK6 NEK9 NF1 NFIB NFKB2 NFU1 NFX1 NFYB NGLY1 NIPA1 NMD3 NME3 NME7 NOMO3 NOP53 NOPCHAP1 NPEPL1 NPTN NRAS NSL1 NSRP1 NSUN4 NT5E NTHL1 NUCB1 NUDCD3 NUDT19 NUMA1 NUP153 NUP42 NUSAP1 OASL OCRL OLR1 OMA1 OSBPL8 OSMR OVCA2 PABIR2 PAIP1 PALLD PALS1 PAPOLA PAPSS1 PARD3 PARP4 PARS2 PAXBP1 PCDH7 PDCD4 PDE1A PDE3A PDE6D PDE8B PDIA5 PDLIM1 PDLIM7 PDSS2 PDXP PEX11B PEX5 PFAS PGAM5 PGM1 PGS1 PHC3 PHF10 PHKG2 PHLDB2 PIGK PIGO PIK3C2B PIP4K2C PKM PLA2G4A PLAUR PLCG1 PLD3 PLEK2 PLEKHA5 PLEKHG3 PLIN4 PLK1 PLP2 PMF1 PNKP POLA1 POLD1 POLDIP3 POLE POLR1F POLR1H POLR2D POMP POP7 POU2F1 PPAN PPIE PPIF PPIL2 PPM1H PPME1 PPP1R13L PPP1R18 PPP2CB PPP2R5A PPP2R5D PPP4R2 PPP4R3B PPP6R3 PRCC PREB PREP PREPL PRIM1 PRIM2 PRKACA PRKCA PRMT7 PRORP PRPSAP1 PRSS56 PRUNE1 PSMF1 PTCD3 PTER PTGES PTMA PTOV1 PTPN12 PTPRS PTRH1 PTRHD1 PURA PVR PXDN PYGL QKI RAB14 RAB21 RAB27B RAB2A RAB31 RAB3D RAB5IF RAB6A RAB9A RABGEF1 RABL3 RAD23A RALGAPB RANGRF RAP1GDS1 RAVER1 RBBP6 RBCK1 RBFOX2 RBIS RBM10 RBM27 RBM3 RBM33 RBM39 RBM4 RBM4B RBPMS RBPMS2 REL RER1 RFX1 RFX5 RHOB RHOC RILP RIMS1 RING1 RIOK2 RMC1 RMDN1 RMND5A RMP64 RNF114 RNF123 RNF181 RNF213 RPP30 RPS19BP1 RPS6KA1 RPS6KA3 RPTOR RRAGB RRAS RRM1 RSBN1 RSPRY1 RSRC2 RTF1 S100A1 SAC3D1 SAMD4B SAMM50 SCAF4 SCAF8 SCAMP2 SCAMP4 SCAPER SCCPDH SCD SCFD1 SCYL2 SDAD1 SDF4 SDSL SELENBP1 SENP1 SEPTIN2 SEPTIN8 SERPINI1 SETD6 SFSWAP SGPL1 SH3BGRL SH3KBP1 SHCBP1 SIRT3 SKIC2 SKIC3 SLC16A3 SLC16A6 SLC19A1 SLC1A5 SLC20A1 SLC25A11 SLC25A15 SLC25A19 SLC25A29 SLC26A2 SLC29A1 SLC2A3 SLC30A1 SLC33A2 SLC35A4 SLC35F2 SLC38A1 SLC38A2 SLC39A14 SLC43A3 SLC44A2 SLC4A2 SLC4A7 SLC5A3 SLC7A1 SLC7A6 SLU7 SLX9 SMARCD2 SMG9 SMN2 SMPD4 SMYD3 SNAP23 SNAPIN SNCA SNRNP27 SNUPN SNX24 SNX8 SOD2 SON SORBS2 SORBS3 SPAG7 SPAST SPC24 SPC25 SPCS1 SPCS3 SPDL1 SPRYD7 SQOR SRFBP1 SRGAP2 SRP19 SRPK2 SRPRB SRSF4 SRSF5 SRXN1 SSBP3 SSR3 SSR4 SSU72 STAM2 STAMBPL1 STARD7 STAT5B STAU2 STEEP1 STK11IP STK3 STRBP STRN4 STX10 STX12 STXBP1 SULT1A1 SUN1 SUN2 SUPT7L SURF6 SWAP70 SYNE2 SYNJ2BP TACC2 TAF10 TAF15 TAF2 TAOK1 TAOK3 TARBP1 TARBP2 TASOR TBC1D4 TBC1D5 TCAF1 TCF25 TCF3 TCP11L1 TFAP2C TFPI TFRC TGFBR1 THADA TIMELESS TIMM22 TIMM8A TIMM9 TJP3 TKFC TLCD1 TLN2 TMEM161A TMEM205 TMEM209 TMEM223 TMEM237 TMEM263 TMEM38B TMEM65 TMEM68 TMTC3 TMX3 TNPO2 TNRC6B TNS3 TNS4 TOMM34 TOMM70 TONSL TOPBP1 TOR1AIP1 TP53BP2 TPBG TPMT TPRG1L TPSG1 TRAFD1 TRAM1 TRAPPC13 TRAPPC4 TRIM16 TRIM21 TRIM23 TRIM26 TRIM29 TRIM56 TRIML2 TRIO TRIP11 TRIP12 TRIR TRMT10C TRMT61A TRPM7 TRUB2 TSEN34 TSPAN14 TSPAN4 TTC38 TTC39C TUBGCP3 TUT1 TUT7 TXNDC12 TXNDC5 TYMS TYSND1 UACA UBE2E1 UBE3A UBE4B UBFD1 UBQLN4 UBR4 UFC1 UFL1 UGCG UGP2 ULK3 UNC119B UNC13D UNC45A UNK URI1 USP1 USP11 USP13 USP19 USP28 USP4 USP9X UTRN UTS2 VAPA VAPB VASN VDAC2 VGLL4 VIRMA VPS11 VPS13C VPS16 VPS18 VPS53 VRK2 VWA5A WAC WASHC3 WASHC4 WASL WDR11 WDR33 WDR4 WDR88 WIPF1 WIZ WRN XAB2 XPO4 XPO5 XRN1 YAP1 YEATS4 YTHDC2 ZBED1 ZBTB21 ZC3H4 ZC3H7A ZC3H7B ZC3HAV1 ZCCHC3 ZCCHC8 ZFHX2 ZNF106 ZNF207 ZNF24 ZNF281 ZNF346 ZNF638 ZNF787 ZNF830 ZNG1F ZNHIT2 ZWILCH
Column: elife-110111-supp2.xlsx-4-FC_2_FDR_0_01-Gene_name

Genes (969): AACS AARS2 AARSD1 AASDHPPT ABCF3 ACAT2 ACOT9 ACSF2 ACSL3 ACSS2 ACTB ADAP2 ADD3 ADGRG2 ADNP ADPGK ADRM1 AFAP1 AGL AGMAT AGPS AHCTF1 AHNAK AHNAK2 AHSA1 AIDA AKR7A2 ALDH5A1 ALG6 ALG8 AMPD2 ANKFY1 ANLN ANTXR1 ANXA3 AP1M1 AP3M1 AP3S1 APEH APOL2 APOO AQR ARCN1 ARFIP2 ARHGAP1 ARHGEF18 ARID1A ARIH1 ARL1 ARL8B ARMC6 ARPC5 ARPC5L ASCC3 ATOX1 ATP1B1 ATP1B3 ATP2A2 ATP2B1 ATP6V0A1 ATP6V1D ATP6V1E1 ATXN2L B4GALT1 BAG3 BAZ1B BCAP31 BCKDHA BCL2L13 BCLAF1 BCS1L BDH2 BIRC2 BRAT1 BRD2 BRD3 BRI3BP BROX BRPF3 BST2 BTAF1 BTF3L4 C12orf57 C1orf52 CAAP1 CAD CANX CARMIL1 CARS1 CARS2 CASP2 CAVIN1 CBX8 CCDC158 CCDC43 CCDC51 CCDC6 CD46 CD58 CD63 CD9 CDC16 CDC23 CDC42 CDC42BPB CDK11B CDK4 CDK5RAP3 CDKN2AIP CEP170 CFAP298 CFAP54 CGAS CHAC2 CHAF1B CHCHD4 CHCHD5 CHID1 CHTOP CIAO2B CIRBP CKAP5 CLINT1 CLIP2 CLN3 CLPTM1L CNDP2 CNOT12 CNOT9 COASY COMMD2 COMMD5 COMMD8 COMT COMTD1 COPE COPS7A COQ6 COQ9 CORO1B COX4I1 CPNE1 CPOX CRK CSTF2T CTBP1 CTCF CTDSPL2 CTNNA1 CTPS2 CTSA CTSB CTSL CUL2 CUL3 CUX1 CXADR CXCR4 CXorf38 CYB5R3 CYSTM1 DAB2 DAD1 DBN1 DBR1 DCPH1 DCTN1 DDAH2 DDB2 DDX10 DDX21 DDX31 DDX51 DDX54 DDX56 DERL1 DHCR7 DHFR DHODH DHPS DHX36 DHX37 DHX38 DIDO1 DLST DMD DNAAF10 DNAAF5 DNAJC10 DNAJC13 DNAJC17 DNASE2 DNMT1 DNTTIP2 DOCK5 DPF2 DPH5 DPP3 DPP7 DPP9 DRG1 DRG2 DSCC1 DSG2 DST DUOX1 DYNC1LI1 DYNC1LI2 EARS2 EDC3 EDC4 EED EEF1E1 EEFSEC EGFR EGLN1 EHD1 EHD2 EIF1 ELOVL1 ELP1 EMC4 EMD EML2 ENAH EPB41 EPHX1 EPN1 EPS15L1 EPS8L2 ERBIN ERC1 ERGIC1 ERGIC2 ERLEC1 ERLIN2 ERMP1 ESD ESYT2 EVL EXOC5 EXOC7 EXOSC3 EXOSC4 EXOSC5 EXTL2 EZH2 FAF2 FAM107B FAM114A1 FAM162A FAM3C FARP1 FARSA FASN FASTKD2 FASTKD3 FBXO22 FBXO7 FECH FERMT2 FIP1L1 FKBP15 FLOT2 FLYWCH2 FN1 FNBP4 FNTA FOLR1 FOXRED1 FRG1 FTH1 FTO FTSJ1 G3BP2 G6PD GABARAPL2 GABPA GADD45GIP1 GAGE2E GALNT2 GALNT7 GATAD2A GBA1 GCFC2 GEMIN4 GFAP GFM2 GGCT GGH GINS1 GINS4 GIT1 GLB1 GMDS GMPPA GMPPB GNAI2 GNAI3 GNAS GNE GNG12 GNL3 GNL3L GOLGA3 GPD1L GPHN GTF2A1 GTF2F1 GTF2F2 GTF3C1 GTF3C2 GTF3C5 GTPBP10 GYS1 H1-4 H1-5 H2AC21 H2BC21 H4C1 HACD3 HARS2 HAT1 HBS1L HCCS HDHD3 HECW1 HERC1 HERC2 HERC4 HGH1 HIP1 HIP1R HLA-A HLTF HMGB2 HMGCS1 HMOX2 HOOK1 HP1BP3 HPD HPDL HSBP1 HSD17B11 HSPE1 HYDIN IFI35 IFIT1 IFT27 IGSF8 IL18 ILKAP INCENP ING4 INPPL1 INTS1 INTS14 INTS3 INTS4 IPO8 IST1 ITGB1 ITGB5 ITPA ITPR1 ITPR3 ITPRIP IVNS1ABP IWS1 JPT2 KANK2 KDM2A KDM3B KDSR KIF11 KIF20B KIFBP KIFC1 KLC1 KRI1 KTN1 LAGE3 LAMB1 LAMC1 LAMTOR5 LANCL2 LAP3 LARP4B LCLAT1 LDLR LETM1 LGALS3BP LMAN1 LMAN2 LPCAT1 LRCH3 LRWD1 LSG1 LSM6 LSS LUC7L LUZP1 LY6K LYAR LYPD3 LYPLA2 LYRM4 LYSMD2 MACROH2A1 MAGED2 MAP2K6 MAP3K20 MAP7 MAPK14 MARCHF5 MBNL1 MCAM MCAT MCM3 MCM4 MCM5 MCM7 MCMBP MCRIP2 MCTS1 MCU MED21 MED29 MEMO1 METAP1 METTL5 MGME1 MICU2 MIEF1 MIMS1 MIPEP MME MMGT1 MMS19 MMUT MOB1B MOGS MON2 MORF4L1 MOSPD1 MOV10 MPDU1 MPHOSPH6 MPP7 MPZL1 MRI1 MRPL1 MRPL12 MRPL14 MRPL16 MRPL19 MRPL2 MRPL22 MRPL23 MRPL24 MRPL32 MRPL34 MRPL38 MRPL4 MRPL40 MRPL44 MRPL49 MRPS10 MRPS16 MRPS17 MRPS18B MRPS23 MRPS24 MRPS26 MRPS28 MRPS31 MRPS33 MRPS34 MRPS5 MRTO4 MT-CO2 MT-ND4 MTCH1 MTDH MTFR1 MTG2 MTHFD1L MTPAP MTX3 MUC16 MVD MVP MYCBP2 MYH14 MYO18A MYO19 MYO1B MYO6 MYOF NAA50 NACC1 NADK2 NARS2 NAV1 NCAPD3 NCAPG2 NCK1 NCKAP1 NCLN NCOA5 NCS1 NDC80 NDRG3 NDUFA2 NDUFAF2 NDUFAF7 NDUFB8 NDUFC2 NDUFS4 NECTIN2 NEDD4L NELFB NEMF NFIA NHLRC2 NIPBL NIPSNAP2 NMRAL1 NOA1 NOC3L NOP16 NOP56 NPC1 NPM3 NPR1 NPTX1 NR3C1 NRDC NT5DC1 NUBP2 NUDT9 NUP205 NUP50 NUP54 NUP58 NVL NXN OAS3 OAT OGA OGDH OGT OSBP OSBPL10 OSBPL3 OSBPL9 OSTC OXLD1 OXSM P3H2 P4HA1 PAFAH1B2 PAK1IP1 PAK4 PAN2 PARN PARVA PCBP2 PCCA PCF11 PCID2 PCK2 PCLAF PCM1 PDCD11 PDCD2L PDF PDHA1 PDP1 PDS5A PDXDC1 PEA15 PEG10 PELO PEPD PFDN4 PFKM PGRMC2 PHAX PHB2 PHIP PHPT1 PIGN PIGU PIH1D1 PIK3R4 PIN1 PIN4 PIP4K2A PIR PITPNA PITRM1 PKP2 PKP3 PLBD2 PLOD2 PLS1 PML PMPCB PNPLA4 PNPT1 PODXL POLA2 POLD2 POLDIP2 POLG2 POLR1A POLR1D POLR1G POLR2H POLR2I POLR3C POLRMT PPM1G PPP1R7 PPP1R8 PPP4C PPP6R1 PRCP PRKAA1 PROCR PRRC1 PRRC2A PRRC2C PSIP1 PSMC1 PSMD14 PSMD4 PSME4 PSPC1 PTBP2 PTBP3 PTDSS1 PTGFRN PTGR1 PTPMT1 PTPN11 PTPN23 PUS1 PYCR1 PYGB QRICH1 QSOX2 QTRT1 RAB11B RAB18 RAB1A RAB1B RAB34 RAB35 RAB3GAP1 RAB3GAP2 RAB5C RAB7A RAB8A RABGAP1L RABGGTB RAC1 RALA RALB RANBP3 RAP1A RAP1B RAVER2 RBBP4 RBBP5 RBM14 RBM15 RBM17 RBM26 RBM28 RBM47 RDH11 RDH13 RDH14 REEP5 REEP6 RETSAT RFC2 RFC5 RFK RGPD3 RHOF RHOG RIDA RIF1 RIPK1 RNASEH2A RNASEH2B RNF2 RNF20 RP2 RPAP3 RPE RPLP1 RPP25 RPP40 RPRD2 RPS28 RPUSD2 RPUSD3 RRAS2 RRBP1 RRM2 RRP1 RRP7A RSF1 RSU1 RTN3 RTN4 RTN4RL2 RTTN SACM1L SAR1B SARS2 SBNO1 SCAMP1 SCARB2 SCO1 SCO2 SCYL1 SDF2 SDHAF2 SDHC SEC16A SEC23A SEC23B SEC23IP SEC24A SEC24B SEC24C SEC24D SEC31A SEC61A1 SEC63 SELENOF SETD3 SFXN3 SH3BGRL3 SH3GL1 SH3PXD2B SHMT1 SHTN1 SIL1 SLC12A4 SLC16A1 SLC25A13 SLC25A17 SLC25A24 SLC25A3 SLC25A35 SLC26A6 SLC27A4 SLC2A1 SLC33A1 SLC35B2 SLC3A2 SLC4A1AP SLC52A2 SLC7A5 SMAD2 SMAD4 SMARCAD1 SMC1A SMG8 SNAP25 SNAP29 SNTB2 SNX12 SNX27 SNX5 SNX9 SOAT1 SOD1 SPAG9 SPART SPATS2 SPCS2 SPECC1 SPG7 SPTLC1 SRA1 SRBD1 SRP54 SSBP1 SSNA1 STAT1 STEAP4 STK10 STK24 STMN1 STOM STOML2 STRN3 STT3A STUB1 STX16 STX4 SULT1A4 SUMO2 SURF1 SURF4 SYMPK SYNGR2 SYPL1 TACO1 TAF6 TAP2 TAPBP TARS2 TBCD TBCE TBK1 TBL2 TECR TELO2 TERF2IP TES TEX10 TFAM TFAP2A THEM6 THOC7 THRAP3 THUMPD3 TIMCC TIMM10B TIMM50 TIMM8B TIPRL TJP1 TM9SF3 TMCO1 TMED1 TMED3 TMED4 TMED9 TMEM106B TMEM109 TMEM11 TMEM165 TMEM167A TMEM214 TMEM33 TMEM43 TMEM70 TMPO TMT1A TMX1 TMX2 TOM1 TOMM40 TOP1 TOP3A TP53BP1 TP53I3 TP53RK TPD52L1 TPM3 TRIM24 TRIM27 TRIM47 TRMT2A TRMT5 TRPC1 TRUB1 TSEN15 TSG101 TSLIG3B TSN TSSC4 TST TTC1 TTC17 TTC27 TTC33 TTC9C TTN TUBB3 TUBGCP2 TWF2 TXN2 TYW1 UBA3 UBAP2 UBE2C UBE2G2 UBE2O UBE2Q1 UBE2V1 UBE2V2 UBE2Z UBL7 UBR2 UBXN4 UBXN6 UBXN7 UPF2 UPF3B UQCC1 UQCRB UQCRH USP10 USP22 USP24 USP26 USP47 UTP14A UTP15 UTP20 UTP23 UTP3 VAMP3 VAMP7 VAMP8 VANGL1 VASP VAV2 VDAC3 VPS26B VPS28 VPS33B VPS36 VPS39 VPS45 VPS52 WAPL WASHC2A WBP11 WBP2 WDHD1 WDR3 WDR44 WDR48 WDR6 WDR70 WNK1 WWC2 XDH XPNPEP1 XRCC1 YARS2 YES1 YIPF5 YIPF6 YLPM1 YTHDC1 YTHDF2 YTHDF3 YWHAB YY1 ZC3HAV1L ZC3HC1 ZMPSTE24 ZMYM3 ZNF384 ZNF598 ZNRD2 ZW10
Column: elife-110111-supp2.xlsx-5-FC_2_FDR_0_01-Gene_name

Paper: PMC13668117 (part 1 of 3)
